Paper: PMC13814617
Gene lists read by software from the paper's tables and supplementary files (Rummagene). Names were converted to human gene symbols, whatever the organism studied; row order is not kept.

Column: mmc2.xlsx-Table_S1_protein-coding_genes-Symbol
Genes (50): VSIG2, NEIL2, A1BG, TARM1, TMX2, DLK1, AZU1, ZNF576, TMEM38A, THRB, CD300LD, LAD1, SPMIP2, TRIM16, LTC4S, STARD8, TNNT2, KRTAP16-1, MYH15, KRTAP29-1, RBM46, F2RL3, LAMC1, CTH, HCN2, SIGLEC6, VSTM1, ITGA2, HEY1, AKR7A3, CFAP70, LILRB1, ESR1, RWDD2A, F5, WDR41, LY9, FABP5, TMEM40, CBS, SDK2, SPEF2, MAOA, TTC23L, OSCAR, GUSB, CDH20, USP31, HMSD, ULK4

Column: mmc5.xlsx-Table_S4_Network_Annotations-Network_SYMBOL
Genes (48): SPMIP2, MAOA, TMEM40, HEY1, F2RL3, CTH, F5, TMX2, STARD8, ZNF576, MYH15, HMSD, CBS, LAMC1, LTC4S, KRTAP16-1, ULK4, DLK1, A1BG, SPEF2, THRB, TMEM38A, NEIL2, TTC23L, KRTAP29-1, HCN2, SDK2, TARM1, SIGLEC6, CFAP70, CD300LD, CDH20, AKR7A3, LY9, OSCAR, ITGA2, AZU1, ESR1, RBM46, FABP5, USP31, TRIM16, TNNT2, VSTM1, LILRB1, RWDD2A, WDR41, LAD1

Column: mmc5.xlsx-Table_S4_Network_Annotations-Corresponding_Name; mmc5.xlsx-Table_S4_Network_Annotations-HGNC_ENSEMBL_ID
Genes (49): CDH20, VSTM1, F2RL3, TMEM40, RBM46, CD300LD, CFAP70, SIGLEC6, HMSD, LAD1, ITGA2, KRTAP29-1, ESR1, CTH, AZU1, KRTAP16-1, LTC4S, TRIM16, FABP5, TMX2, TTC23L, STARD8, ULK4, DLK1, A1BG, SPMIP2, SPEF2, LAMC1, TMEM38A, TARM1, NEIL2, ZNF576, HEY1, MAOA, MYH15, HCN2, GUSB, OSCAR, WDR41, LY9, CBS, USP31, AKR7A3, TNNT2, THRB, RWDD2A, F5, LILRB1, SDK2

Column: mmc5.xlsx-Table_S4_Network_Annotations-SYMBOL
Genes (40): TMX2, SDK2, SPEF2, F2RL3, CBS, HCN2, ZNF576, CDH20, CD300LD, STARD8, CTH, AZU1, THRB, MAOA, RBM46, NEIL2, HEY1, A1BG, CFAP70, TARM1, TNNT2, ITGA2, LAMC1, WDR41, TMEM38A, F5, RWDD2A, FABP5, TRIM16, LTC4S, ESR1, USP31, TMEM40, DLK1, TTC23L, LAD1, VSTM1, ULK4, LILRB1, MYH15
